Paper: PMC5727433
Gene lists read by software from the paper's tables and supplementary files (Rummagene). Names were converted to human gene symbols, whatever the organism studied; row order is not kept.

Column: 41467_2017_2029_MOESM4_ESM.xlsx-Sheet1-Unnamed_1
Caption: cancer. Oncomine expression analysis revealed that OTUD1 mRNA levels are frequently downregulated in human cancers**2**  Supplementary Data 2
Genes (69): ABCD3 ADD1 ADSS2 AGPS ALCAM ANXA4 ANXA5 ANXA7 ARF6 CALM2 CAT CCNG2 CD9 CIRBP COXFA4 CREB1 DDOST DEK DR1 ECH1 FCGRT FSTL1 GATA3 GET1 GNAI1 GNB1 GSTZ1 HAGH HDAC1 HEXB HMGCL HSPA5 ID4 IDH1 IGF2R IQGAP1 ITGB3BP LIPA LUM MAP2K1 MAP2K4 MGAT2 MICB MLH1 MPV17 NAT1 NFYC NR3C1 PAM PBX3 PPP2R5C PRCP PRKAR1A RBM3 SCAMP1 SEC23A SELENOP SERPINB1 SSR1 TCEAL1 TM9SF1 TMPO TSG101 TSNAX TUBB UBE2D3 ZNF148 ZNF267 ZNF43

Column: 41467_2017_2029_MOESM3_ESM.xls-Sheet1-Supplementary_Data_1_DUB_shRNA_list_used_in_this_study
Caption: a loss-of-function screen in mice to identify deubiquitinating enzymes (DUBs) that antagonize metastasis (Fig. **1**)  Supplementary Data 1
Genes (73): ATXN3 BRCC3 COPS5 CYLD JOSD1 JOSD2 OTUB1 OTUB2 OTUD1 OTUD4 OTUD5 OTUD6A OTUD6B OTUD7A OTUD7B PAN2 PSMD14 STAMBP STAMBPL1 TAF1D TNFAIP3 UCHL1 UCHL3 USP1 USP10 USP11 USP12 USP13 USP14 USP15 USP16 USP17L2 USP18 USP19 USP2 USP20 USP21 USP22 USP25 USP26 USP28 USP29 USP3 USP30 USP31 USP32 USP33 USP34 USP35 USP36 USP37 USP39 USP4 USP40 USP42 USP44 USP46 USP47 USP48 USP49 USP5 USP50 USP51 USP53 USP54 USP6 USP7 USP8 USP9X USP9Y USPL1 VCPIP1 ZRANB1

Column: 41467_2017_2029_MOESM7_ESM.xlsx-Sheet1-Supplementary_Table_4_Primers_list; 41467_2017_2029_MOESM5_ESM.xlsx-Sheet1-Supplementary_Data_3_Target_genes
Caption: were used to detect target gene expression by qRT-PCR are listed in Supplementary Data **5**  Supplementary Data 5
Genes (30): BRCA1 BRCA2 CCN2 CDH1 CDH2 CDH4 COL1A1 COL1A2 CXCR4 FN1 HIF1A ID1 IL11 ITGA5 MMP14 MMP2 MMP3 MMP9 RHOA RUNX2 S100A1 SERPINE1 SNAI1 SNAI2 TWIST1 TWIST2 VEGFA VIM ZEB1 ZEB2
